Paper: PMC11855015
Source: Rummagene, which extracts columns of genes from supplementary tables. Genes are given as human symbols even where the study used another organism, and not in the table's order.

Column: ijms-26-01745.nxml-Table_1-TF_Family_3
Genes (9): CEBPZ CSHL1 DMPK GLMP IL6 NFYA RSAD2 SOAT1 TFAP2A
